Source: Rummagene, which extracts columns of genes from supplementary tables. Genes are given as human symbols even where the study used another organism, and not in the table's order.

Genes (12): FXYD4 KCNJ1 MCCD1 MIOX NPHS2 SLC12A1 SLC22A12 SLC34A1 SLC6A18 TMEM174 TMEM207 UMOD
Column: 12014_2021_9315_MOESM2_ESM.docx-2-Gene
Caption: strategies were applied for the selection of candidate protein-based biomarkers in urine (Additional file **2**)  Additional file 2: Table S2.1. Literature search strategy biomarkers for kidney injury. Table S2.2. Collected meta-analyses. Table S2.3. List of biology-driven biomarkers. Table S2.4. Kidney tissue-enriched proteins. Table S2.5. Collected untargeted proteomics studies identifying kidney injury biomarkers in urine

Paper: PMC7898424
